Paper: PMC9186530
Gene lists read by software from the paper's tables and supplementary files (Rummagene). Names were converted to human gene symbols, whatever the organism studied; row order is not kept.

Column: NIHMS1775562-supplement-supp_tables.xlsx-Table_S8_Frameshifts-Unnamed_5
Caption: Illumina / Arima Genomics Hi-C (Hi-C) (14), BioNano optical maps (14), and Strand-seq (20) (**table S1**)
Genes (382): AAMDC, ABCA2, ABCA8, ABCC6, ABHD12, ABLIM1, ABLIM2, ABO, ACAP2, ACSL6, AFF1, AFTPH, AGAP1, AGAP3, AGAP4, AKAP9, ANK2, ANKRD11, ANKRD17, AP2M1, APOOL, ARAP2, ARHGAP21, ARHGAP44, ARHGAP5, ARHGEF2, ARID1A, ARMCX4, AS3MT, ATF2, ATG3, ATP13A5, ATP8A2, ATXN3, ATXN3L, AURKC, BAX, BAZ2B, BCKDHA, BDP1, BPTF, BTK, C1QTNF8, C1S, C8orf58, CAB39, CACNA1E, CCAR2, CCDC144A, CCDC174, CCDC40, CCDC47, CCDC71L, CCDC88A, CCN6, CCNL2, CDCP2, CDH1, CDK13, CEACAM20, CEL, CENPE, CEP83, CEP95, CEPT1, CERCAM, CFAP263, CFAP97, CHD1L, CHIA, CIMIP2B, CLEC18B, CNOT4, CNPY3, CNTN5, COL14A1, COL6A3, COL6A5, CPS1, CRYAA, CTAG1A, CTNND2, CUL3, CYP2D7, CYP3A5, CYP4B1, CYRIB, CYTH2, DACH2, DDX24, DDX42, DDX50, DHPS, DHRS4L2, DLD, DMTN, DNAH11, DRC8, DSPP, E2F3, EAPP, EEF1A1, EEF1D, EIF2B4, ELF4, ELSPBP1, ENOPH1, ENOX2, EPS8L2, ERGIC2, ESF1, ESPN, ETV2, EXOC6B, FAM149A, FAM171B, FAT1, FBXL18, FER1L5, FLNB, FMN2, FOLR2, FOXN2, FOXO6, FRY, FSIP2, FURIN, GALNT15, GAPVD1, GATA4, GLOD4, GMPPA, GMPR2, GPATCH4, GRAMD1B, GSTM3, GTF3C2, GTPBP8, HECTD1, HIKESHI, HMCN2, HNF1B, HNRNPC, HPX, HS6ST2, HSPA4, IGFBP3, IK, IL32, INPPL1, INSIG2, INTS12, IRAK4, ITGBL1, JPH4, KANK3, KBTBD2, KHSRP, KIR2DL4, KISS1, KIZ, KMT2E, KRT17, KRT7, LAMA1, LARP4, LDHAL6A, LFNG, LLGL1, LMO3, LMTK3, LPCAT4, LRCH4, LRRC41, MADCAM1, MAML3, MAN2C1, MAZ, MCCC1, MED24, MERTK, MMAA, MOB2, MRNIP, MSANTD4, MSH6, MTSS2, MUC1, MUC12, MUC4, MYBPH, MYCBP2, MYH14, MYL7, MYO15B, MYO18A, MYO7A, MYOM1, NACA, NAT10, NBPF10, NBPF11, NBPF12, NBPF26, NDRG2, NDUFA10, NDUFS7, NHS, NIT2, NLGN3, NOP16, NOS1, NOTCH2, NPIPB11, NPIPB12, NPIPB4, NPIPB5, NRCAM, NUMA1, NUP93, NXPE3, OAZ1, OAZ2, OAZ3, OBP2A, OBP2B, OFD1, OGDH, OGFR, OLFM1, OR11G2, OR1B1, OR2T4, OR4E1, OR4Q2, OR51I2, OSCAR, P2RX3, PAK3, PALMD, PAMR1, PARD3B, PATJ, PBOV1, PDE4D, PDLIM2, PDXDC1, PEG10, PGC, PGPEP1L, PHF7, PHLDB1, PIK3CD, PITPNA, PKP4, PLCG2, PLXNB2, POLA1, POTEE, POTEI, POU5F1, PRKACB, PRKAG2, PRKCH, PRMT2, PRSS48, PSMD13, PTPN4, PTPRD, PTPRJ, PTPRS, PYCR2, RAB5IF, RAD23B, RAI1, RALGAPA2, RAP1GAP, RASA2, RASSF8, RBFOX1, RBMX2, REEP2, RELN, RETNLB, RFC1, RGS22, RHBG, RIMOC1, RNASET2, RREB1, SAMD1, SAMD4B, SARDH, SBDS, SCN7A, SCYL1, SEC23IP, SETD2, SEZ6, SHISA5, SHMT1, SHPRH, SIGLEC12, SIRT2, SIT1, SLAIN1, SLC13A2, SLC16A10, SLC16A6, SLC30A5, SLC35A1, SLC38A5, SLC71A2, SLC7A8, SMIM45, SMOC2, SMPDL3B, SNX16, SON, SPEGNB, SPI1, SPTBN4, SRRM1, SSBP4, STAU1, STAU2, STK11, STUM, STXBP2, SUN3, SYNE1, TBL3, TCEAL6, TDRD9, TEX2, TFF3, TGM5, THSD4, TICAM1, TMBIM4, TNFAIP3, TNNT2, TOM1, TONSL, TPSB2, TRMO, TRO, TRPM2, TSBP1, TTC29, TUBB8B, TXNDC2, TYW1, TYW1B, UBE2D3, UPF3B, VEZT, VGF, VPS11, VSIG10L, VTCN1, VWCE, WNK2, WNK3, WNT11, WWTR1, XBP1, ZC3H8, ZCCHC4, ZDHHC11, ZMIZ2, ZNF100, ZNF302, ZNF417, ZNF429, ZNF445, ZNF568, ZNF615, ZNF626, ZNF644, ZNF793, ZNF800

Column: NIHMS1775562-supplement-supp_tables.xlsx-Table_S13_Extra_Paralog_Identit-Unnamed_1
Caption: Illumina / Arima Genomics Hi-C (Hi-C) (14), BioNano optical maps (14), and Strand-seq (20) (**table S1**)
Genes (59): AMY1A, AMY1B, BOLA2B, CCL3L3, CCL4L2, CLEC18A, CLEC18B, CT45A1, DEFB103B, DEFB104A, DEFB105A, DEFB106A, DEFB107A, DEFB4A, DUSP22, DUX4, FAM90A23, FAM90A8, FAM90A9, FCGR3B, FOXD4L3, FRG2C, GAGE12B, GAGE12C, GAGE12E, GAGE12F, GAGE12G, GAGE12H, GAGE12J, GAGE2A, GAGE2E, GOLGA6L1, GOLGA6L4, GPRIN2, KCNJ18, KIR2DL3, LGALS9C, MRGPRX1, NPIPB15, OR9G1, POLR2J3, PRR23D1, SLX1B, SPAG11B, TAF11L10, TAF11L5, TBC1D3B, TUBB8B, USP17L11, USP17L23, USP17L24, USP17L25, USP17L26, USP17L27, USP17L28, USP17L29, USP17L5, USP17L8, XAGE1A
